Paper: PMC6502816
Source: Rummagene, which extracts columns of genes from supplementary tables. Genes are given as human symbols even where the study used another organism, and not in the table's order.

Column: 41598_2019_43091_MOESM10_ESM.xlsx-Table_9-Unnamed_7
Caption: Dataset 9
Genes (1415): A1CF, AACS, AADAT, AASS, ABCA1, ABCA6, ABCB4, ABCB6, ABCB7, ABCB8, ABCC3, ABCD1, ABCD2, ABCD3, ABCE1, ABCF1, ABCF2, ABCG2, ABHD3, ABHD6, ABI1, ACAA1, ACACA, ACAD8, ACAD9, ACADL, ACADM, ACADS, ACAT1, ACBD5, ACLY, ACOD1, ACOT1, ACOT2, ACOT4, ACOT7, ACOT8, ACOT9, ACOX1, ACOX2, ACOX3, ACSF2, ACSF3, ACSL1, ACSL3, ACSL4, ACSL5, ACSL6, ACSM1, ACSM3, ACSM5, ACSS2, ACSS3, ACTB, ACTN1, ACTN4, ACY1, ACY3, ACYP1, ADCK1, ADCK5, ADH1A, ADH4, ADH5, ADHFE1, ADK, ADPGK, ADRM1, AFMID, AGFG2, AGK, AGPS, AGXT2, AHCY, AHSG, AIFM1, AIFM2, AIMP1, AIMP2, AIP, AKAP1, AKAP8, ALCAM, ALDH2, ALDH5A1, ALDOA, ALDOB, ALG2, ALG5, AMACR, AMBP, AMT, ANK1, ANXA1, ANXA11, ANXA13, ANXA2, ANXA3, ANXA4, ANXA5, ANXA6, ANXA7, AP1B1, AP1G1, AP1M1, AP2A1, AP2A2, AP2B1, AP2M1, AP3B1, AP3D1, AP3M1, AP3S1, APEH, APEX1, API5, APMAP, APOA1, APOA2, APOA4, APOB, APOC1, APOC3, APOC4, APOE, APOH, APOO, AQP1, AQP11, AQP9, ARCN1, ARF4, ARF5, ARF6, ARL1, ARL6IP5, ARL8B, ARMC1, ARPC2, ARPC3, ARPC4, ARPC5, ARSB, AS3MT, ASAH1, ASGR1, ASGR2, ASPH, ATAD1, ATG3, ATG7, ATOX1, ATP5F1E, ATP5ME, ATP5MG, ATP5MK, ATP5PD, ATP5PF, ATP5PO, ATP6V1D, ATP6V1F, ATXN10, AUP1, AZGP1, BAAT, BAG3, BAG6, BANF1, BASP1, BAX, BCAP31, BCAT2, BDH1, BDH2, BET1, BEX3, BHMT, BHMT2, BLMH, BLVRB, BNIP1, BNIP3, BOLA1, BOLA2, BPHL, BPNT1, BPNT2, BRK1, BST2, BTAF1, BTD, BTF3, BUB3, BZW1, C1QB, C1QBP, C2CD2, C4BPA, C6orf58, CAB39, CALR, CALU, CAND1, CAP1, CAPZB, CASP3, CASP6, CASP8, CBR1, CBR3, CBR4, CBS, CBX1, CBX3, CCAR1, CCAR2, CCS, CCT6A, CD2AP, CD302, CD36, CD38, CD44, CD47, CD5L, CD68, CD81, CD82, CDC37, CDC42, CDC42BPB, CDC5L, CDIPT, CDO1, CDS2, CDV3, CELF1, CENPV, CEPT1, CERS2, CFB, CHCHD4, CHD4, CHDH, CHERP, CHID1, CHKB, CHMP6, CHP1, CHPT1, CHTOP, CIDEB, CISD1, CISD2, CISD3, CKAP4, CLCC1, CLIC1, CLIC4, CLINT1, CLMN, CLPB, CLPP, CLPX, CLU, CLYBL, CMBL, CMC1, CMC2, CMPK2, CNBP, CNDP2, CNIH4, CNN3, CNOT9, CNPY2, CNPY3, COA3, COA6, COA7, COASY, COMT, COPA, COPB1, COPB2, COPE, COPG1, COPG2, COPS4, COPS5, COPS6, COPS7A, COPS8, COPZ1, COQ3, COQ6, COQ7, COQ8A, COQ9, CORO7, COTL1, COX15, COX17, COX20, COX5A, COX5B, COX6C, COX7B, COX7C, CPNE1, CPNE3, CPSF6, CPT1A, CPT1C, CPT2, CR1L, CREG1, CRIP2, CRK, CRLS1, CRYL1, CSAD, CSDE1, CSE1L, CSK, CSN2, CSN3, CSNK2B, CSRP1, CSTF2, CTH, CTSA, CUL4A, CUL4B, CUTA, CUTC, CYB5A, CYB5B, CYCS, CYP21A2, DAD1, DBNL, DCAF8, DCAKD, DCN, DCPS, DCTN1, DCTN2, DCXR, DDAH1, DDB1, DDC, DDI2, DDOST, DDX1, DDX17, DDX21, DDX27, DDX3X, DDX3Y, DDX5, DDX6, DECR1, DECR2, DEGS1, DEK, DERA, DERL1, DERL2, DET1, DGAT1, DHCR7, DHDH, DHFR, DHRS1, DHRS4, DHRS7, DHX15, DHX9, DIS3, DKC1, DLD, DLG1, DMD, DNAJC19, DNM1L, DNM2, DNPEP, DPEP1, DPM1, DPM3, DPP3, DPP4, DPP7, DPYD, DPYS, DRG1, DSC2, DSG2, DTD2, DTX3L, DUS3L, EBNA1BP2, EBP, EBPL, ECH1, ECI1, ECI2, ECPAS, ECSIT, EDF1, EEA1, EED, EEF1A1, EEF1B2, EEF1D, EEF1G, EEF2, EEFSEC, EFHD2, EGFR, EHD1, EHD3, EHD4, EI24, EIF2A, EIF3A, EIF3B, EIF3C, EIF3D, EIF3E, EIF3F, EIF3G, EIF3H, EIF3I, EIF3K, EIF3L, EIF3M, ELAVL1, ELOB, ELOC, EMC1, EMC10, EMC2, EMC3, EMC4, EMC6, EMC7, EMC8, ENPP1, ENPP3, EPB42, ERAP1, ERBIN, ERH, ERMP1, ERO1B, ERP29, ERP44, ERVMER34-1, ESAM, ESYT1, ESYT2, ETFA, ETFB, ETHE1, EVA1A, EWSR1, F11R, FAAH, FABP1, FABP2, FABP4, FABP5, FADS1, FADS2, FADS6, FAF1, FAF2, FAHD1, FAM3C, FARP1, FAS, FBXO6, FDPS, FDX1, FERMT3, FGGY, FHL1, FIS1, FITM2, FKBP2, FKBP3, FKBP4, FKBP5, FKBP8, FLII, FLNA, FLNB, FLOT1, FLOT2, FMO1, FMO2, FMO3, FMO4, FMO5, FN1, FSCN1, FTCD, FUBP1, FUS, FXN, FXYD1, G3BP1, G3BP2, G6PC1, G6PD, GAA, GALE, GALK1, GALM, GALNS, GALT, GAMT, GANAB, GAR1, GAS2, GCAT, GCDH, GCH1, GCHFR, GCKR, GCSH, GFM1, GGACT, GGT5, GHITM, GIMD1, GLDC, GLMP, GLOD4, GLRX3, GLRX5, GLYAT, GLYR1, GMFB, GMPPA, GMPPB, GNA11, GNA13, GNAI2, GNAI3, GNAQ, GNB1, GNE, GNMT, GNPAT, GNPNAT1, GNS, GOSR2, GPAA1, GPAM, GPD1L, GPD2, GPHN, GPNMB, GPRIN3, GPX1, GPX3, GPX4, GRHPR, GRIK5, GRN, GRSF1, GSDMD, GSTA3, GSTA4, GSTK1, GSTM1, GSTM2, GSTM3, GSTM5, GSTO1, GSTP1, GSTT1, GSTT2, GSTZ1, GSX1, GTPBP4, GYS2, H1-0, H2AC25, HACD2, HACD3, HACL1, HACL2, HADHA, HADHB, HAGH, HAO1, HAO2, HAX1, HCFC1, HDGF, HDHD3, HDHD5, HEBP1, HEXA, HEXB, HGD, HGSNAT, HIBCH, HINT1, HINT2, HK2, HM13, HMGB1, HMGB2, HMGCL, HMGN5, HMOX1, HMOX2, HNMT, HNRNPC, HNRNPD, HNRNPF, HNRNPK, HNRNPL, HNRNPM, HNRNPU, HOGA1, HPRT1, HRG, HSD17B10, HSDL2, HSPA9, HSPB1, HSPB8, HTRA2, HUWE1, HYKK, HYOU1, IAH1, ICAM1, IDE, IDH3A, IDI1, IFI30, IFIH1, IGBP1, IGF2R, IGFBP2, ILF2, ILF3, ILK, IMPA1, INMT, INSR, IPO4, IPO5, IPO7, IRGM, ISCU, ISG15, ISOC1, IST1, ITIH1, ITIH2, ITIH4, ITPA, IVD, JAGN1, JCHAIN, JTB, KDSR, KHK, KHSRP, KIF5B, KIFC1, KLC4, KMO, KNG1, KNOP1, KPNB1, KRT7, KRT8, KYAT3, KYNU, LACTB, LAMP1, LAMP2, LARP1, LARP4, LASP1, LBR, LCN2, LDAH, LDHA, LDHB, LDHD, LDLR, LETM1, LGMN, LHPP, LIMA1, LIN7C, LMAN1, LMAN2, LMF1, LMF2, LMNA, LMNB1, LMNB2, LONP2, LPP, LRP1, LSM12, LSM2, LSM3, LSM6, LSM8, LSP1, LSR, LUM, LY6D, LY6E, LYN, MAGT1, MAIP1, MAL2, MANF, MAP2, MAP4, MAPT, MAT2B, MATR3, MAVS, MBL2, MBOAT7, MCAT, MCCC1, MCCC2, MCEE, MCM3, MCM6, MCTS1, MCU, MCUR1, MECP2, MECR, MESD, MFF, MFN1, MFN2, MGAT1, MGLL, MGST1, MGST3, MIB1, MICOS13, MIEN1, MIF, MLEC, MMAA, MMAB, MMGT1, MOCOS, MOCS1, MOCS3, MOGS, MOV10, MPC1, MPC2, MPI, MPV17, MRC1, MRI1, MRPL58, MRS2, MSRA, MT-ATP8, MT-CO1, MT-CO2, MT-CO3, MT-CYB, MTA2, MTAP, MTCH1, MTCH2, MTDH, MTFP1, MTFR1, MTPN, MTUS1, MTX1, MTX2, MUL1, MVP, MYADM, MYCBP, MYDGF, MYG1, MYH10, MYH11, MYH14, MYH9, MYL6, MYL9, MYO1B, MYO1C, MYO6, MYOF, NAA15, NAA50, NACC1, NAMPT, NAT10, NCEH1, NCKAP1, NCLN, NDRG1, NDRG2, NDUFAF1, NEDD4, NEDD8, NFS1, NFU1, NHP2, NIT1, NIT2, NLRX1, NME1, NME2, NMI, NMT1, NNMT, NOC2L, NOL6, NOLC1, NOMO1, NONO, NOP16, NOP56, NOP58, NPC1, NPC2, NPLOC4, NPM1, NPTN, NQO1, NQO2, NR1D2, NRDC, NSDHL, NSF, NSUN2, NT5C, NUCB1, NUCB2, NUCKS1, NUDC, NUDT21, NUDT4, NUDT5, NUDT7, NUMA1, NUMB, NUP50, NUP93, NUTF2, NVL, OASL, OAT, ODR4, OLA1, OPA1, OPA3, OPLAH, ORM1, OS9, OSBP, OSTC, OSTF1, OTC, OTUB1, OXA1L, OXSM, OXSR1, P4HB, PA2G4, PABPC1, PABPN1, PAFAH1B1, PALLD, PAM16, PAQR9, PARK7, PARP1, PARP9, PARVA, PAWR, PCBP1, PCBP2, PCCA, PCCB, PCNA, PDCD4, PDCD5, PDCD6, PDIA3, PDIA4, PDIA5, PDIA6, PDK1, PDK2, PDXK, PEBP1, PECR, PEF1, PEMT, PEPD, PEX1, PEX10, PEX12, PEX13, PEX14, PEX16, PEX19, PEX2, PEX26, PEX3, PEX5, PEX6, PEX7, PFDN1, PFDN2, PFDN6, PGAM1, PGAM5, PGAP1, PGK1, PGM1, PGM2, PGM3, PGP, PGS1, PHB1, PHB2, PHF5A, PHPT1, PHYH, PIGK, PIGR, PIGS, PIMREG, PIN1, PIN4, PIR, PISD, PLCH1, PLD3, PLEC, PLIN2, PLIN3, PLIN4, PLOD3, PLP2, PLPP3, PLS1, PLVAP, PMM2, PMPCB, PNKP, PNPO, PNPT1, POGZ, PON1, PON2, PON3, PPCS, PPIA, PPIB, PPIC, PPID, PPIF, PPIG, PPIL1, PPM1A, PPM1B, PPM1L, PPOX, PPP1CA, PPP1CB, PPP1R3A, PPP2R1A, PPP5C, PPT1, PRAF2, PRDX1, PRDX2, PRDX3, PRDX4, PRDX5, PRDX6, PREB, PRELP, PREP, PRG2, PRG4, PRKRA, PRMT1, PRODH2, PRPF19, PRPF3, PRPS1, PRPS2, PRRC1, PSIP1, PSMD1, PSMD2, PSMD3, PSMD4, PSMD5, PSMD6, PSMD7, PSMD9, PSME1, PSME2, PSME3, PSMG1, PTBP1, PTBP3, PTCD3, PTER, PTGES2, PTGR1, PTGR2, PTGR3, PTH2, PTMA, PTMS, PTPA, PTPRC, PTPRD, PUF60, PURA, PURB, PXMP2, PXMP4, PYCR2, PYGB, PYGL, PYM1, PZP, QDPR, RAB10, RAB14, RAB18, RAB1A, RAB1B, RAB2A, RAB35, RAB4A, RAB5A, RAB5B, RAB5C, RAB6A, RAB7A, RAB8A, RAB9A, RAC1, RAC2, RACK1, RAD50, RALA, RALY, RAN, RAP1A, RAP1B, RBBP4, RBBP7, RBBP9, RBM14, RBM19, RBM25, RBM3, RBM39, RBM47, RBM8A, RBP2, RBPMS, RBX1, RCC1, RCC2, RDH11, RDH13, RDH14, REEP5, REEP6, RER1, RGN, RGS11, RHOA, RHOC, RHOG, RHOT1, RHOT2, RIDA, RMDN3, RMND1, RNPS1, ROMO1, RP2, RPE, RPL14, RPN1, RPN2, RRAGC, RRAS, RRAS2, RRBP1, RRM1, RRS1, RTCB, RTN3, RTN4, RTRAF, S100A6, SACM1L, SAE1, SAMM50, SAP18, SAR1A, SAR1B, SARDH, SARNP, SBDS, SC5D, SCFD1, SCLY, SCN2A, SCO1, SCO2, SCP2, SCPEP1, SCRIB, SCRN2, SDF2, SDHA, SDHB, SEC13, SEC62, SEC63, SECISBP2, SELENOO, SELENOT, SEPHS2, SET, SF3A1, SF3A2, SF3A3, SF3B1, SF3B3, SF3B4, SFPQ, SFXN1, SFXN2, SFXN3, SFXN5, SGK2, SGPL1, SGPP1, SGTA, SHPK, SKP1, SLC10A1, SLC25A10, SLC25A15, SLC25A16, SLC25A32, SLC25A6, SLC30A7, SLC31A2, SLC33A1, SLIRP, SLMAP, SMAP2, SMARCB1, SMG7, SMPDL3A, SMU1, SNAP91, SND1, SNF8, SNRPA, SNRPD1, SNRPD2, SNRPD3, SNTB1, SNTB2, SNX1, SNX2, SNX3, SNX5, SNX9, SOAT2, SPAG1, SPCS1, SPCS2, SPG7, SPHK2, SPRY4, SPTA1, SPTBN1, SQOR, SRA1, SRP14, SRP54, SRP68, SRPRA, SRPRB, SRR, SRRM1, SRRM2, SRRT, SRSF1, SRSF2, SRSF3, SRSF4, SRSF5, SRSF6, SRSF7, SRSF9, SRXN1, SSBP1, SSRP1, ST3GAL5, ST6GAL1, STAT1, STAT3, STAU1, STBD1, STIM1, STIP1, STMN1, STOM, STRAP, STS, STT3A, STT3B, STX4, STX5, STX7, SULT1A1, SULT1B1, SUMO2, SUOX, SURF1, SURF4, SYK, SYNC, SYPL1, TACO1, TAOK3, TAP1, TAP2, TAPBP, TAPT1, TBCA, TBCB, TBCEL, TBL2, TCEA1, TECR, TFAM, TFRC, TGM1, TGM2, THADA, THEM4, THOC6, THOP1, THRB, THRSP, TIAL1, TIMM10, TIMM13, TIMM22, TIMM23, TIMM29, TIMM44, TIMM50, TIMM8B, TIMM9, TJP2, TKFC, TKT, TLCD2, TLN1, TMCO1, TMED2, TMED4, TMED5, TMED9, TMOD3, TMX1, TMX2, TMX3, TNPO1, TOMM20, TOMM22, TOMM40, TOMM6, TOP1, TOP2A, TOP2B, TPD52, TPD52L2, TPK1, TPM1, TPM2, TPM3, TPM4, TPMT, TPP1, TPP2, TPR, TPRKB, TPST2, TPT1, TRA2A, TRA2B, TRABD, TRAM1, TRAP1, TRAPPC14, TRIM28, TSFM, TSLIG1, TSN, TSPO, TTC36, TTC38, TTPA, TUFM, TWF2, TXNL1, TXNRD1, TYRP1, U2AF1, U2AF2, UBA1, UBA3, UBAC2, UBE2H, UBE2I, UBE2K, UBE2M, UBE2N, UBE2Z, UBE4A, UBXN4, UCHL3, UCHL5, UFC1, UFD1, UFL1, UFM1, UFSP2, UGDH, UMPS, UPB1, UPF1, UQCR10, UQCR11, UQCRB, UQCRC1, UQCRC2, UQCRH, UQCRQ, URAD, USE1, USO1, USP9X, VAMP8, VAPA, VAPB, VAT1, VBP1, VDAC1, VDAC2, VDAC3, VMA21, VMP1, VNN1, VPS29, VPS35, VPS36, VPS45, VPS4B, VSX2, VWA8, WASF2, WDR1, WDR77, XDH, XPO1, XPO7, XRCC5, XRCC6, XYLB, YAP1, YIPF3, YIPF5, ZMPSTE24

Column: 41598_2019_43091_MOESM4_ESM.xlsx-Table_3-Unnamed_7
Caption: Dataset 3
Genes (1398): A1CF, AACS, AADAT, AASS, ABCA1, ABCA6, ABCB4, ABCB6, ABCB7, ABCB8, ABCC3, ABCD1, ABCD2, ABCD3, ABCE1, ABCF1, ABCF2, ABCG2, ABHD3, ABHD5, ABHD6, ABI1, ACAA1, ACACA, ACAD8, ACAD9, ACADL, ACADM, ACADS, ACAT1, ACBD5, ACLY, ACOD1, ACOT1, ACOT2, ACOT4, ACOT7, ACOT8, ACOX1, ACOX2, ACOX3, ACSF2, ACSF3, ACSL1, ACSL3, ACSL4, ACSL5, ACSM1, ACSM3, ACSM5, ACSS2, ACSS3, ACTN1, ACTN4, ACY1, ACY3, ACYP1, ADCK1, ADCK5, ADD1, ADH1A, ADH4, ADH5, ADHFE1, ADK, ADPGK, ADRM1, AFMID, AGFG2, AGK, AGXT2, AHCY, AHSG, AIFM1, AIFM2, AIMP1, AIMP2, AIP, AKAP1, ALCAM, ALDH2, ALDH5A1, ALDOA, ALDOB, ALDOC, ALG2, ALG3, ALG5, AMACR, AMBP, AMT, ANK1, ANXA1, ANXA11, ANXA13, ANXA2, ANXA3, ANXA4, ANXA5, ANXA6, ANXA7, AP1B1, AP1G1, AP1M1, AP2A1, AP2A2, AP2B1, AP2M1, AP3B1, AP3D1, AP3M1, AP3S1, APEH, APEX1, API5, APMAP, APOA1, APOA2, APOA4, APOA5, APOB, APOC1, APOC2, APOC3, APOC4, APOE, APOH, APOM, APOO, AQP1, AQP11, AQP8, AQP9, ARAF, ARCN1, ARF4, ARF5, ARF6, ARL1, ARL6IP5, ARL8B, ARMC1, ARPC2, ARPC3, ARPC4, ARPC5, ARSB, AS3MT, ASAH1, ASAP2, ASGR1, ASGR2, ASPH, ATAD1, ATG3, ATG7, ATOX1, ATP5F1E, ATP5ME, ATP5MG, ATP5MK, ATP5PD, ATP5PF, ATP5PO, ATP6V1D, ATP6V1F, ATXN10, ATXN2, AUP1, AZGP1, BAAT, BAG3, BAG6, BANF1, BASP1, BAX, BCAP31, BDH1, BDH2, BET1, BEX3, BHMT, BHMT2, BLMH, BLVRB, BNIP1, BNIP3, BOLA1, BOLA2, BPHL, BPNT1, BPNT2, BRK1, BST2, BTAF1, BTD, BTF3, BUB3, BZW1, C1QB, C1QBP, C4BPA, C6orf58, CAB39, CADM1, CALM1, CALM2, CALM3, CALR, CALU, CAND1, CAP1, CAPZB, CASP3, CASP6, CASP8, CBR1, CBR3, CBR4, CBS, CBX1, CBX3, CCAR2, CCNY, CCS, CCT6A, CD151, CD2AP, CD302, CD36, CD38, CD44, CD46, CD47, CD5L, CD68, CD81, CD82, CDC37, CDC42, CDC42BPB, CDIPT, CDO1, CDS2, CDV3, CELF1, CENPV, CEPT1, CERS2, CFB, CHAC2, CHCHD4, CHDH, CHID1, CHKB, CHMP5, CHMP6, CHP1, CHPT1, CIAO1, CIDEB, CISD1, CISD2, CISD3, CKAP4, CLCC1, CLIC1, CLIC4, CLINT1, CLMN, CLPB, CLPP, CLPX, CLU, CLYBL, CMBL, CMC1, CMC2, CMPK2, CNBP, CNDP2, CNIH4, CNN3, CNPY2, CNPY3, COA3, COA6, COA7, COASY, COMT, COPA, COPB1, COPB2, COPE, COPG1, COPG2, COPS4, COPS5, COPS6, COPS7A, COPS8, COPZ1, COQ3, COQ5, COQ6, COQ7, COQ8A, COQ9, CORO7, COTL1, COX15, COX16, COX17, COX20, COX5A, COX5B, COX6C, COX7B, COX7C, CPNE1, CPNE3, CPSF2, CPSF6, CPT1A, CPT1C, CPT2, CR1L, CREG1, CRIP2, CRK, CRKL, CRLS1, CRYL1, CSAD, CSDE1, CSE1L, CSK, CSN2, CSN3, CSNK2B, CSRP1, CSRP3, CSTF2, CTH, CTSA, CTSE, CUL1, CUL4A, CUTA, CUTC, CYB5A, CYB5B, CYCS, CYP21A2, DAD1, DBNL, DCAF8, DCAKD, DCPS, DCTN1, DCTN2, DCTN4, DCUN1D1, DCXR, DDAH1, DDB1, DDC, DDI2, DDOST, DDX1, DDX17, DDX21, DDX3X, DDX49, DDX5, DDX6, DECR1, DECR2, DEK, DERA, DERL1, DERL2, DET1, DGAT1, DGAT2, DHCR7, DHDH, DHFR, DHRS1, DHRS4, DHRS7, DHX15, DHX29, DHX9, DKC1, DLD, DLG1, DMD, DNAJC19, DNM1L, DNM2, DNPEP, DPEP1, DPM1, DPM3, DPP3, DPP4, DPP7, DPYD, DPYS, DRG1, DSC2, DSG2, DTD2, DTX3L, DUS3L, EBP, EBPL, ECE1, ECH1, ECI1, ECI2, ECPAS, ECSIT, EDC4, EDF1, EEA1, EEF1A1, EEF1B2, EEF1D, EEF1G, EEF2, EEFSEC, EFHD2, EFR3A, EGFR, EHD1, EHD3, EHD4, EI24, EIF2A, EIF3A, EIF3B, EIF3C, EIF3D, EIF3E, EIF3F, EIF3G, EIF3H, EIF3I, EIF3K, EIF3L, EIF3M, ELAVL1, ELOB, ELOC, EMC1, EMC10, EMC2, EMC3, EMC4, EMC6, EMC7, EMC8, ENPP1, ENPP3, EPB42, EPN1, EPS15, ERAP1, ERBIN, ERG28, ERH, ERMP1, ERO1A, ERO1B, ERP29, ERP44, ERVMER34-1, ESAM, ESYT1, ESYT2, ETFA, ETFB, ETHE1, EVA1A, EWSR1, F11R, FAAH, FABP1, FABP2, FABP4, FABP5, FADS1, FADS2, FADS6, FAF2, FAHD1, FAM3C, FARP1, FAS, FBH1, FBXO22, FBXO3, FBXO6, FDPS, FDX1, FERMT3, FGGY, FHL1, FIS1, FITM2, FKBP2, FKBP3, FKBP4, FKBP5, FKBP8, FLII, FLNA, FLNB, FLOT1, FLOT2, FMO1, FMO2, FMO4, FMO5, FN1, FTCD, FUBP1, FUS, FXN, FXYD1, G3BP1, G3BP2, G6PC1, GAA, GALE, GALK1, GALM, GALNS, GALT, GAMT, GANAB, GAS2, GATD3, GCAT, GCDH, GCH1, GCHFR, GCKR, GCSH, GFM1, GFPT1, GGACT, GGCT, GGT5, GHITM, GID8, GIMD1, GLDC, GLMP, GLOD4, GLRX3, GLRX5, GLYAT, GLYR1, GMFB, GMPPA, GMPPB, GNA11, GNA13, GNAI2, GNAI3, GNAQ, GNB1, GNE, GNMT, GNPAT, GNPNAT1, GNS, GOSR2, GPAA1, GPAM, GPD1L, GPD2, GPHN, GPRIN3, GPX1, GPX3, GRHPR, GRIK5, GRN, GSDMD, GSTA3, GSTA4, GSTK1, GSTM1, GSTM2, GSTM3, GSTM5, GSTO1, GSTP1, GSTT1, GSTT2, GSTZ1, GSX1, GYS2, H1-0, HACD2, HACD3, HACL1, HACL2, HADHA, HADHB, HAGH, HAO1, HAX1, HCCS, HDAC1, HDGF, HDHD2, HDHD3, HDHD5, HEBP1, HEXA, HEXB, HEY2, HGD, HGS, HGSNAT, HIBCH, HINT1, HINT2, HINT3, HM13, HMGB1, HMGCL, HMGN5, HMOX2, HNMT, HNRNPC, HNRNPD, HNRNPF, HNRNPK, HNRNPL, HNRNPM, HNRNPU, HOGA1, HOOK3, HPRT1, HRG, HSD17B10, HSDL2, HSPA5, HSPA9, HSPB1, HSPB8, HTRA2, HUWE1, HYAL2, HYKK, HYOU1, IAH1, ICAM1, IDE, IDH3A, IDI1, IFIH1, IGBP1, ILF2, ILF3, ILK, IMPA1, INMT, INSR, IPO5, IPO7, IPO9, IRGM, ISCU, ISG15, ISOC1, ITIH1, ITIH2, ITIH4, ITPA, ITPR1, ITPR2, IVD, JAGN1, JCHAIN, JTB, KDSR, KHK, KHSRP, KIF5B, KLC4, KLKB1, KMO, KNG1, KPNB1, KRT8, KYAT3, KYNU, LACTB, LAMP1, LAMP2, LARP1, LARP4, LASP1, LBR, LCN2, LDAH, LDHA, LDHB, LDHD, LDLR, LETM1, LGMN, LHPP, LIMA1, LIMS1, LMAN1, LMAN2, LMF1, LMF2, LMNA, LMNB1, LMNB2, LONP2, LPP, LRP1, LSM3, LSP1, LSR, LUM, LY6D, LY6E, LYN, MAGT1, MAIP1, MAL2, MANBA, MANF, MAP2, MAP4, MAT2B, MATR3, MAVS, MBL2, MBOAT7, MCAT, MCCC1, MCCC2, MCEE, MCU, MCUR1, MECR, MEMO1, MFF, MFN1, MFN2, MGAT1, MGLL, MGST1, MGST3, MIB1, MICOS13, MIEN1, MIF, MIGA2, MLEC, MMAA, MMAB, MMGT1, MOCOS, MOCS1, MOCS3, MOGS, MOV10, MPC1, MPC2, MPI, MPV17, MRC1, MRI1, MRPL58, MRS2, MSI2, MSMO1, MSRA, MT-ATP8, MT-CO1, MT-CO2, MT-CO3, MT-CYB, MTA2, MTAP, MTCH1, MTCH2, MTDH, MTFP1, MTFR1, MTHFS, MTPN, MTUS1, MTX1, MTX2, MUL1, MVP, MYADM, MYCBP, MYDGF, MYG1, MYH10, MYH14, MYH9, MYL6, MYL6B, MYL9, MYO1B, MYO1C, MYO6, NAA50, NAGK, NAGS, NAMPT, NAPSA, NAT8, NCEH1, NCKAP1, NCLN, NDRG1, NDRG2, NDUFAF1, NEDD4, NFS1, NFU1, NHP2, NIT1, NIT2, NLRX1, NME1, NME2, NMI, NMT1, NNMT, NOMO1, NONO, NOP56, NOP58, NPC1, NPC2, NPLOC4, NPM1, NPTN, NQO1, NQO2, NRDC, NSDHL, NSF, NSUN2, NT5C, NUB1, NUBP2, NUBPL, NUCB1, NUCKS1, NUDC, NUDT21, NUDT4, NUDT5, NUDT7, NUDT8, NUMB, NUTF2, OASL, OAT, ODR4, OLA1, OMA1, OPA1, OPA3, OPLAH, ORM1, OS9, OSBP, OSTC, OSTF1, OTC, OTUB1, OXA1L, OXSM, OXSR1, P4HB, PA2G4, PABPC1, PAFAH1B1, PAIP1, PALLD, PALMD, PAM16, PAQR9, PARK7, PARL, PARP1, PARP9, PARVA, PCBP1, PCBP2, PCCA, PCCB, PCNP, PDCD4, PDCD5, PDCD6, PDIA3, PDIA4, PDIA5, PDIA6, PDK1, PDK2, PDXK, PEBP1, PECR, PEF1, PEMT, PEPD, PEX1, PEX12, PEX13, PEX14, PEX16, PEX19, PEX26, PEX3, PEX5, PEX6, PEX7, PFDN2, PGAM1, PGAM5, PGAP1, PGK1, PGM1, PGM2, PGM3, PGP, PGPEP1, PGS1, PHB1, PHB2, PHPT1, PHYH, PI4KA, PIGK, PIGR, PIGS, PIGT, PIMREG, PIN4, PIR, PISD, PLD3, PLEC, PLIN2, PLIN3, PLPP3, PLRG1, PLS1, PLVAP, PMM2, PMPCB, PMVK, PNKP, PNPO, PNPT1, PON1, PON2, PON3, PPCS, PPIA, PPIB, PPID, PPIF, PPIG, PPIL1, PPM1A, PPM1B, PPM1G, PPM1L, PPME1, PPOX, PPP1CA, PPP1CB, PPP1R12A, PPP2R1A, PPP5C, PPP6R1, PPT1, PRDX1, PRDX2, PRDX3, PRDX4, PRDX5, PRDX6, PREB, PRELP, PREP, PRG2, PRG4, PRKRA, PRODH2, PRPF19, PRPS1, PRPS2, PRRC1, PSMD1, PSMD2, PSMD3, PSMD4, PSMD5, PSMD6, PSMD7, PSMD8, PSMD9, PSME1, PSME2, PSME3, PTBP1, PTBP3, PTCD3, PTER, PTGES2, PTGR1, PTGR2, PTGR3, PTH2, PTMA, PTMS, PTPA, PTPRC, PTPRD, PUF60, PURA, PURB, PXMP2, PXMP4, PYGB, PYGL, PYM1, PZP, QDPR, RAB10, RAB12, RAB14, RAB18, RAB1A, RAB1B, RAB21, RAB2A, RAB35, RAB4A, RAB5A, RAB5B, RAB5C, RAB6A, RAB7A, RAB8A, RAB9A, RABL3, RAC1, RAC2, RACK1, RAI14, RALA, RALY, RAN, RAP1A, RAP1B, RBBP9, RBKS, RBM14, RBM25, RBM3, RBM39, RBM47, RBM8A, RBPMS, RDH11, RDH13, RDH14, REEP5, REEP6, RER1, RGN, RGS11, RHOA, RHOC, RHOG, RHOT1, RHOT2, RIDA, RIGI, RILP, RMDN3, RMND1, ROMO1, RP2, RPE, RPL14, RPN1, RPN2, RRAGC, RRAS, RRAS2, RRBP1, RSU1, RTCB, RTN3, RTN4, SAA1, SAA2, SACM1L, SAE1, SAMM50, SAR1A, SAR1B, SARDH, SAT2, SBDS, SC5D, SCFD1, SCLY, SCN2A, SCO1, SCO2, SCP2, SCPEP1, SCRIB, SCRN2, SCRN3, SDF2, SDHA, SDHB, SEC13, SEC62, SEC63, SECISBP2, SELENOO, SELENOT, SEPHS2, SET, SETD3, SF3A1, SF3A3, SF3B1, SF3B3, SFPQ, SFXN1, SFXN2, SFXN5, SGK2, SGPL1, SGPP1, SGTA, SHPK, SIL1, SKIC8, SKP1, SLC10A1, SLC25A10, SLC25A15, SLC25A16, SLC25A19, SLC25A6, SLC30A7, SLC31A1, SLC31A2, SLC33A1, SLIRP, SLMAP, SMAP2, SMG7, SMPDL3A, SNAP91, SND1, SNF8, SNRPA, SNRPD1, SNRPD2, SNRPD3, SNTB1, SNX1, SNX2, SNX3, SNX5, SNX6, SNX9, SOAT2, SORBS3, SPAG1, SPCS1, SPCS2, SPG7, SPHK2, SPRY4, SPTA1, SPTBN1, SQOR, SRP14, SRP19, SRP54, SRP68, SRPRA, SRPRB, SRR, SRRM2, SRRT, SRSF1, SRSF2, SRSF3, SRSF6, SRSF7, SRXN1, SSBP1, ST3GAL5, ST6GAL1, STAT1, STAT3, STAU1, STBD1, STIM1, STIP1, STOM, STRAP, STS, STT3A, STT3B, STX12, STX4, STX5, STX7, SULT1A1, SULT1B1, SUMO2, SUOX, SURF1, SURF4, SYK, SYNC, SYPL1, SYVN1, TACO1, TAOK3, TAP1, TAP2, TAPBP, TAPT1, TBCA, TBCEL, TBL2, TCEA1, TECR, TFAM, TGM1, TGM2, THEM4, THRB, THRSP, TIMM10, TIMM13, TIMM22, TIMM23, TIMM29, TIMM44, TIMM50, TIMM8B, TIMM9, TIPRL, TJP2, TKFC, TKT, TLCD2, TLN1, TMCO1, TMED2, TMED4, TMED5, TMED9, TMOD3, TMTC3, TMX1, TMX2, TMX3, TNPO1, TOMM20, TOMM22, TOMM34, TOMM40, TOMM6, TOP1, TOP2B, TPD52L2, TPK1, TPM1, TPM2, TPM3, TPM4, TPMT, TPP1, TPP2, TPR, TPRKB, TPST2, TPT1, TRA2B, TRABD, TRAM1, TRAP1, TRAPPC14, TRIM28, TSFM, TSLIG1, TSN, TSPO, TTC36, TTC38, TTPA, TUFM, TXNL1, TXNRD1, TYRP1, U2AF1, U2AF2, UAP1, UBA1, UBA3, UBAC2, UBE2H, UBE2K, UBE2M, UBE2N, UBE3A, UBE4A, UBR4, UBXN1, UBXN4, UCHL3, UCHL5, UFC1, UFD1, UFL1, UFM1, UFSP2, UGDH, UMPS, UPB1, UPF1, UPP2, UQCR10, UQCR11, UQCRB, UQCRC1, UQCRC2, UQCRH, UQCRQ, URAD, USE1, USO1, USP9X, VAMP7, VAMP8, VAPA, VAPB, VAT1, VDAC1, VDAC2, VDAC3, VMA21, VMP1, VNN1, VPS29, VPS35, VPS36, VSX2, VWA8, WASF2, WASL, WDR1, XDH, XPO1, XPO7, XYLB, YAP1, YIF1A, YIPF5, ZMPSTE24

Column: 41598_2019_43091_MOESM8_ESM.xlsx-Table_7-Unnamed_7
Caption: Dataset 7
Genes (1096): A1CF, AACS, AADAT, AASS, ABCA1, ABCA6, ABCB4, ABCB7, ABCB8, ABCC3, ABCD1, ABCD2, ABCD3, ABCE1, ABCF1, ABCF2, ABCG2, ACAA1, ACACA, ACAD8, ACAD9, ACADL, ACADM, ACADS, ACAT1, ACBD5, ACLY, ACOD1, ACOT1, ACOT2, ACOT4, ACOT7, ACOT8, ACOX1, ACOX2, ACOX3, ACSF2, ACSL1, ACSL4, ACSL5, ACSL6, ACSM1, ACSM3, ACSM5, ACSS2, ACSS3, ACTN1, ACTN4, ACY1, ACY3, ADCK1, ADH1A, ADH4, ADH5, ADHFE1, ADK, ADPGK, ADRM1, AFMID, AGK, AGXT2, AHCY, AHSG, AIFM1, AIMP1, AIMP2, AKAP1, ALCAM, ALDH2, ALDH5A1, ALDOA, ALDOB, ALDOC, ALG5, AMACR, AMBP, AMT, ANK1, ANXA1, ANXA11, ANXA2, ANXA4, ANXA5, ANXA6, ANXA7, AP1B1, AP1G1, AP2A1, AP2A2, AP2B1, AP2M1, AP3B1, AP3M1, AP3S1, APEH, APEX1, APMAP, APOA1, APOA2, APOA4, APOB, APOC1, APOC2, APOC3, APOC4, APOE, APOH, APOM, APOO, AQP1, AQP9, ARCN1, ARF4, ARF5, ARF6, ARL6IP5, ARL8B, ARPC2, ARPC3, ARPC4, ARPC5, ARSB, AS3MT, ASAH1, ASGR1, ASGR2, ASPH, ATAD1, ATG3, ATOX1, ATP5F1E, ATP5ME, ATP5MG, ATP5MK, ATP5PD, ATP5PF, ATP5PO, AUP1, AZGP1, BAAT, BAG3, BAG6, BAX, BCAP31, BDH1, BDH2, BHMT, BHMT2, BLMH, BLVRB, BNIP1, BOLA1, BPHL, BPNT1, BST2, BTAF1, BTD, BTF3, BUB3, BZW1, C1QBP, C4BPA, C6orf58, CAB39, CALR, CALU, CAND1, CAP1, CAPG, CAPZB, CASP3, CASP6, CBR1, CBR3, CBR4, CBS, CBX3, CBX5, CCAR1, CCS, CCT6A, CD2AP, CD36, CD38, CD47, CD5L, CD68, CD81, CD82, CDC37, CDC42, CDC5L, CDIPT, CDS2, CDV3, CEPT1, CERS2, CFB, CHCHD4, CHDH, CHID1, CHPT1, CISD1, CISD2, CISD3, CKAP4, CLIC1, CLIC4, CLINT1, CLPB, CLPP, CLPX, CLU, CLYBL, CMBL, CMC1, CMC2, CMPK2, CNBP, CNDP2, CNN3, CNPY2, CNPY3, COA3, COA6, COA7, COASY, COMT, COPA, COPB1, COPB2, COPE, COPG1, COPS4, COPS8, COPZ1, COQ6, COQ7, COQ8A, COQ9, COTL1, COX15, COX17, COX5A, COX5B, COX6C, COX7B, COX7C, CPNE1, CPNE3, CPT1A, CPT2, CR1L, CREG1, CRIP2, CRK, CRYL1, CSAD, CSDE1, CSE1L, CSN3, CSRP1, CTH, CTSA, CUL2, CYB5A, CYB5B, CYCS, CYP21A2, DAD1, DBNL, DCAF8, DCAKD, DCPS, DCTN2, DCXR, DDAH1, DDB1, DDC, DDI2, DDOST, DDX1, DDX17, DDX3X, DDX3Y, DDX5, DDX6, DECR1, DECR2, DERA, DERL1, DERL2, DGAT1, DHCR7, DHDH, DHFR, DHRS1, DHRS4, DHRS7, DHX15, DHX9, DLD, DNAJC19, DNM1L, DNM2, DNPEP, DPM1, DPM3, DPP3, DPP4, DPP7, DPYD, DPYS, DRG1, DSC2, DSG2, DTX3L, DUS3L, EBP, EBPL, ECH1, ECI1, ECI2, ECSIT, EDC4, EDF1, EEF1A1, EEF1B2, EEF1D, EEF1G, EEF2, EEFSEC, EGFR, EHD1, EHD3, EIF2A, EIF3A, EIF3B, EIF3C, EIF3D, EIF3E, EIF3F, EIF3G, EIF3H, EIF3I, EIF3K, EIF3L, EIF3M, ELAVL1, ELOB, ELOC, EMC1, EMC10, EMC2, EMC3, EMC4, EMC6, EMC7, EMC8, ENPP1, ERAP1, ERH, ERMP1, ERO1A, ERP29, ERP44, ERVMER34-1, ESYT1, ETFA, ETFB, ETHE1, EWSR1, F11R, FAAH, FABP1, FABP2, FABP4, FABP5, FADS1, FADS2, FADS6, FAF2, FAHD1, FAM3C, FAS, FBXO6, FDPS, FDX1, FGGY, FIS1, FKBP2, FKBP3, FKBP4, FKBP5, FKBP8, FLNA, FLNB, FLOT1, FLOT2, FMO1, FMO3, FMO4, FMO5, FN1, FSCN1, FTCD, FUBP1, FUS, FXN, FXR1, FXYD1, G3BP1, G3BP2, G6PC1, G6PD, GAA, GALE, GALK1, GALM, GALT, GAMT, GANAB, GCAT, GCDH, GCH1, GCHFR, GCKR, GCSH, GFM1, GHITM, GLDC, GLMP, GLOD4, GLRX3, GLRX5, GLYAT, GMFB, GMPPA, GMPPB, GNA11, GNAI2, GNAI3, GNE, GNMT, GNPNAT1, GOSR2, GPAM, GPD1L, GPD2, GPHN, GPX1, GPX4, GPX7, GRHPR, GRN, GSDMD, GSTA3, GSTA4, GSTK1, GSTM1, GSTM2, GSTM3, GSTM5, GSTO1, GSTP1, GSTT1, GSTT2, GSTZ1, GSX1, GYS2, H1-0, HACD2, HACD3, HACL1, HACL2, HADHA, HADHB, HAGH, HAO1, HAX1, HBE1, HCCS, HDGF, HDHD3, HEBP1, HEXB, HGD, HGSNAT, HIBCH, HINT1, HINT2, HM13, HMGB1, HMGCL, HMOX1, HMOX2, HNMT, HNRNPC, HNRNPD, HNRNPF, HNRNPK, HNRNPL, HNRNPM, HNRNPU, HOGA1, HPRT1, HRG, HSD17B10, HSDL2, HSPA9, HSPB1, HYKK, HYOU1, IAH1, ICAM1, IDE, IDH3A, IDI1, IGBP1, IGFBP2, ILF2, ILK, IMPA1, INMT, INSR, IPO5, IPO7, IRGM, ISCU, ISG15, ISOC1, IST1, ITIH1, ITIH2, ITIH4, ITPA, IVD, JAGN1, JCHAIN, KDM5B, KHK, KHSRP, KMO, KNG1, KPNB1, KRT8, KYAT3, KYNU, LACTB, LAMP1, LAMP2, LARP1, LASP1, LBR, LCN2, LDHA, LDHB, LDHD, LETM1, LGMN, LHPP, LIMA1, LIN7C, LMAN1, LMAN2, LMF1, LMF2, LMNA, LONP2, LRP1, LSM3, LSM6, LSR, LUM, LY6D, LY6E, LYN, MAGT1, MAIP1, MAL2, MANF, MAP4, MAT2B, MATR3, MAVS, MBL2, MBOAT7, MCAT, MCCC1, MCCC2, MCEE, MCFD2, MCM4, MCM6, MCTS1, MECR, MESD, MFN1, MFN2, MGLL, MGST1, MGST3, MICOS13, MIF, MLEC, MMAA, MMAB, MMGT1, MOCOS, MOCS1, MOCS3, MOGS, MOV10, MPC1, MPC2, MPV17, MRC1, MRI1, MRPL58, MRS2, MSMO1, MSRA, MT-ATP8, MT-CO2, MT-CO3, MT-CYB, MTAP, MTCH1, MTCH2, MTDH, MTFP1, MTPN, MTX1, MTX2, MVP, MYDGF, MYEF2, MYG1, MYH10, MYH9, MYL6, MYL9, MYO1B, MYO1C, NAA15, NAMPT, NASP, NCEH1, NCKAP1, NCLN, NDRG1, NDRG2, NEDD4, NEDD8, NFS1, NFU1, NID1, NIPBL, NIT1, NIT2, NLRX1, NME1, NME2, NMI, NMT1, NOC2L, NOLC1, NOMO1, NONO, NOP53, NOP58, NPC2, NPM1, NPTN, NQO2, NR1D2, NSDHL, NSF, NSUN2, NT5C, NUCB1, NUCB2, NUCKS1, NUDC, NUDT21, NUDT7, NUP93, NUTF2, OAT, ODR4, OLA1, OPA1, OPA3, OPLAH, ORM1, OS9, OSTC, OTC, OTUB1, OXA1L, OXSM, OXSR1, P4HB, PA2G4, PABPC1, PAFAH1B1, PAM16, PAQR9, PARK7, PARP1, PARP9, PAWR, PCBP1, PCBP2, PCCA, PCCB, PCNA, PDCD4, PDCD5, PDCD6, PDIA3, PDIA4, PDIA5, PDIA6, PDXK, PEBP1, PECR, PEMT, PEPD, PEX1, PEX12, PEX13, PEX14, PEX16, PEX26, PEX3, PEX5, PEX6, PFDN2, PGAM1, PGAM5, PGK1, PGM1, PGM2, PGM3, PGP, PHB1, PHB2, PHGDH, PHPT1, PHYH, PIGR, PIGS, PIN1, PIN4, PIR, PISD, PLCH1, PLEC, PLIN2, PLIN3, PLOD3, PLPP3, PLS1, PMM2, PMPCB, PNPO, PNPT1, POLR2A, PON1, PON2, PON3, PPCS, PPIA, PPIB, PPID, PPIF, PPM1A, PPM1B, PPP1CA, PPP2R1A, PPP4R4, PPP5C, PPT1, PRDX1, PRDX2, PRDX3, PRDX4, PRDX5, PRDX6, PREB, PREP, PRG2, PRG4, PRODH2, PRPF19, PRPS1, PRRC1, PSMD1, PSMD2, PSMD3, PSMD4, PSMD5, PSMD6, PSMD7, PSMD8, PSMD9, PSME1, PSME2, PTBP1, PTBP3, PTER, PTGES2, PTGR1, PTGR2, PTGR3, PTH2, PTMA, PTMS, PTPA, PURA, PURB, PXMP2, PXMP4, PYGB, PYGL, PYM1, PZP, QDPR, RAB10, RAB14, RAB18, RAB1A, RAB1B, RAB21, RAB2A, RAB5A, RAB5C, RAB6A, RAB7A, RAB8A, RAC1, RAC2, RACK1, RAN, RAP1A, RAP1B, RBBP4, RBBP7, RBBP9, RBM14, RBM25, RBM3, RBM39, RBM8A, RBX1, RDH11, RDH13, RDH14, REEP6, RER1, RGN, RGS11, RHOA, RHOC, RHOG, RHOT1, RIDA, RMDN3, ROMO1, RPE, RPL14, RPN1, RPN2, RRAGC, RRBP1, RRS1, RTCB, RTN3, RTN4, RTRAF, S100A6, SACM1L, SAFB, SAMM50, SAR1B, SARDH, SARNP, SBDS, SC5D, SCFD1, SCLY, SCN2A, SCO1, SCO2, SCP2, SCPEP1, SCRIB, SCRN2, SDHA, SDHB, SDSL, SEC13, SEC62, SEC63, SECISBP2, SELENOO, SEPHS2, SERPINF2, SET, SF3B1, SF3B3, SFPQ, SFXN1, SFXN2, SGPL1, SGPP1, SGTA, SHPK, SKP1, SLC10A1, SLC25A10, SLC25A15, SLC25A16, SLC25A6, SLC30A7, SLC33A1, SLIRP, SMG7, SNAP91, SND1, SNRPA, SNRPD1, SNRPD2, SNRPD3, SNTB1, SNX2, SNX3, SNX5, SOAT2, SPAG1, SPCS1, SPCS2, SPRY4, SPTA1, SPTBN1, SQOR, SRP14, SRP54, SRP68, SRPRA, SRPRB, SRRM2, SRRT, SRSF1, SRSF2, SRSF3, SRSF6, SRSF7, SRXN1, ST6GAL1, STAT1, STAT3, STAU1, STBD1, STIM1, STIP1, STOM, STRAP, STS, STT3A, STT3B, STX4, STX5, SULT1A1, SULT1B1, SUOX, SURF1, SURF4, SYK, SYNC, SYPL1, TACO1, TAP1, TAPBP, TAPT1, TBCA, TBCB, TBCEL, TBL2, TCEA1, TECR, TFAM, TGM1, TGM2, THADA, THEM4, THRB, THRSP, TIMM10, TIMM13, TIMM23, TIMM44, TIMM50, TIMM8B, TIMM9, TJP2, TKFC, TKT, TLN1, TMCO1, TMED2, TMED4, TMED5, TMED9, TMOD3, TMX1, TMX2, TNPO1, TOMM20, TOMM22, TOMM40, TPD52, TPD52L2, TPM1, TPM3, TPM4, TPMT, TPP1, TPP2, TPT1, TRAM1, TRAP1, TRAPPC14, TRIM28, TSFM, TSLIG1, TSN, TSPO, TTC36, TTC38, TTPA, TUFM, TXNL1, TXNRD1, TYRP1, U2AF2, UBA1, UBAC2, UBE2I, UBE2K, UBE2M, UBE2N, UBXN4, UCHL3, UCHL5, UFC1, UFD1, UFL1, UFM1, UFSP2, UGDH, UMPS, UPB1, UPF1, UQCR10, UQCR11, UQCRB, UQCRC1, UQCRC2, UQCRH, UQCRQ, URAD, USO1, USP9X, VAMP8, VAPA, VAPB, VAT1, VDAC1, VDAC2, VDAC3, VMA21, VMP1, VNN1, VPS29, VPS35, VSX2, VWA8, WDR1, XDH, XPNPEP1, XYLB, YAP1, YIPF3, ZMPSTE24
